Gene lists read by software from the paper's tables and supplementary files (Rummagene). Names were converted to human gene symbols, whatever the organism studied; row order is not kept.

Genes (390): ABHD14A ABHD14A-ACY1 ABHD14B ABHD5 ACAA1 ACTR8 ACVR2B ACY1 ALAS1 ALS2CL AMIGO3 AMT ANKRD28 ANO10 APEH ARIH2 ARL8B ARPC4 ARPC4-TTLL3 ARPP21 ATG7 ATP2B2 ATRIP AZI2 BAP1 BHLHE40 BRK1 BRPF1 BSN BTD C3orf18 C3orf62 CACNA1D CACNA2D2 CACNA2D3 CAMK1 CAMKV CAMP CAND2 CAPN7 CAV3 CCDC12 CCDC13 CCDC174 CCDC51 CCDC71 CCK CCR1 CCR2 CCR3 CCR4 CCR5 CCR8 CCR9 CCRL2 CDC25A CDCP1 CDHR4 CELSR3 CHCHD4 CHDH CIDEC CISH CLASP2 CLEC3B CMC1 CMTM6 CMTM7 CMTM8 CNOT10 COL7A1 COLQ CPNE9 CRELD1 CRTAP CSPG5 CSRNP1 CTDSPL CTNNB1 CX3CR1 CXCR6 CYB561D2 CYP8B1 DAG1 DALRD3 DAZL DCAF1 DCLK3 DCP1A DHX30 DLEC1 DNAH1 DOCK3 DPH3 DUSP7 DYNC1LI1 EAF1 EDEM1 EFHB EIF1B ELP6 EMC3 ENTPD3 EOMES EPM2AIP1 EXOG EXOSC7 FAM194C FANCD2 FANCD2OS FBLN2 FBXL2 FBXW12 FGD5 FYCO1 GADL1 GALNT15 GASK1A GHRL GLB1 GLT8D1 GLYCTK GMPPB GNAI2 GNAT1 GNL3 GOLGA4 GORASP1 GPD1L GPR62 GPX1 GRIP2 GRM2 GRM7 HACL1 HDAC11 HEMK1 HHATL HIGD1A HRH1 HYAL1 HYAL2 HYAL3 IFRD2 IHO1 IL17RB IL17RC IL17RE IMPDH2 INKA1 IP6K1 IP6K2 IQCF1 IQCF2 IQCF3 IQCF5 IQCF6 IQSEC1 IRAK2 ITGA9 ITIH1 ITIH3 ITIH4 ITPR1 JAGN1 KAT2B KCNH8 KIAA1143 KIF15 KIF9 KLHDC8B KLHL18 KLHL40 KRABD1 LAMB2 LARS2 LHFPL4 LIMD1 LMCD1 LRRC2 LRRC3B LRRFIP2 LRTM1 LSM3 LSMEM2 LTF LYZL4 LZTFL1 MANF MAP4 MAPKAPK3 METTL6 MKRN2 MLH1 MOBP MON1A MRPS25 MST1 MST1R MTMR14 MUSTN1 MYD88 MYL3 MYRIP NBEAL2 NCKIPSD NDUFAF3 NEK10 NEK4 NGLY1 NICN1 NISCH NKIRAS1 NKTR NME6 NPRL2 NR1D2 NR2C2 NT5DC2 NUP210 OGG1 OSBPL10 OXNAD1 OXSM OXSR1 OXTR P4HTM PARP3 PBRM1 PCBP4 PDCD6IP PFKFB4 PHF7 PLCD1 PLCL2 PLXNB1 POC1A POMGNT2 PP2D1 PPARG PPM1M PRKAR2A PRKCD PRRT3 PRSS50 PTH1R PTPN23 QRICH1 RAB5A RAD18 RAD54L2 RAF1 RARB RASSF1 RBM15B RBM5 RBM6 RBMS3 RBSN RFT1 RFTN1 RHOA RNF123 RPL14 RPL15 RPL29 RPL32 RPSA RPUSD3 RRP9 RTP3 SACM1L SATB1 SCAP SCN10A SCN11A SCN5A SEC13 SEC22C SELENOK SEMA3B SEMA3F SEMA3G SETD2 SETD5 SFMBT1 SGO1 SH3BP5 SHISA5 SLC22A13 SLC22A14 SLC25A20 SLC25A38 SLC26A6 SLC38A3 SLC4A7 SLC6A1 SLC6A11 SLC6A20 SLC6A6 SMARCC1 SNRK SPCS1 SPINK8 SRGAP3 SS18L2 SSUH2 STAB1 STAC STIMATE STIMATE-MUSTN1 STT3B SUSD5 SYN2 TADA3 TAMM41 TATDN2 TBC1D5 TCAIM TCTA TEX264 TGFBR2 TGM4 THRB THUMPD3 TIMP4 TKT TLR9 TMA7 TMEM115 TMEM158 TMEM40 TMEM42 TMEM43 TMEM89 TMIE TMPPE TNNC1 TOP2B TOPAZ1 TRAIP TRAK1 TRANK1 TREX1 TRIM71 TSEN2 TTC21A TTLL3 TUSC2 TWF2 UBA7 UBE2E1 UBE2E2 UBP1 UCN2 ULK4 UQCC5 UQCRC1 USP19 USP4 VGLL4 VHL VILL VIPR1 WDR48 WDR6 WDR82 WNT7A XCR1 XIRP1 XPC XYLB ZBTB47 ZCWPW2 ZDHHC3 ZKSCAN7 ZMYND10 ZNF197 ZNF35 ZNF385D ZNF445 ZNF501 ZNF502 ZNF589 ZNF619 ZNF620 ZNF621 ZNF660 ZNF662 ZNF860
Column: cd-24-0772_supplementary_table_s7_suppst7.xlsx-DEL_for_naïve_group-Unnamed_8

Genes (122): ADAM28 ADAM7 ADAMDEC1 ADRA1A ASAH1 ATP6V1B2 BIN3 BMP1 BNIP3L C8orf48 C8orf58 CCAR2 CCDC25 CDCA2 CHMP7 CHRNA2 CLU CNOT7 CSGALNACT1 DCTN6 DLC1 DMTN DOCK5 DOK2 DPYSL2 DUSP26 DUSP4 EBF2 EGR3 ELP3 ENTPD4 EPHX2 ESCO2 EXTL3 FBXO16 FGF17 FGF20 FGL1 FHIP2B FZD3 GFRA2 GNRH1 GSR GTF2E2 HMBOX1 HR INTS10 INTS9 KCNU1 KCTD9 KIF13B LEPROTL1 LGI3 LOXL2 LPL LZTS1 MAK16 MBOAT4 MICU3 MSR1 MTMR7 MTUS1 NAT1 NAT2 NEFL NEFM NKX2-6 NKX3-1 NPM2 NRG1 NUDT18 NUGGC PBK PCM1 PDGFRL PDLIM2 PEBP4 PHYHIP PIWIL2 PNMA2 PNOC POFUT3 POLR3D PPP2CB PPP2R2A PPP3CC PSD3 PTK2B PURG R3HCC1 RBPMS REEP4 RHOBTB2 RNF122 SARAF SCARA3 SCARA5 SFTPC SGCZ SH2D4A SLC18A1 SLC25A37 SLC39A14 SLC7A2 SORBS3 STC1 STMN4 TEX15 TNFRSF10A TNFRSF10B TNFRSF10C TNFRSF10D TRIM35 TTI2 TUSC3 UBXN8 UNC5D VPS37A WRN XPO7 ZDHHC2 ZNF395
Column: cd-24-0772_supplementary_table_s7_suppst7.xlsx-DEL_for_naïve_group-Unnamed_9

Genes (10): ADPRM DNAH9 MYH1 MYH2 MYH3 PIRT SCO1 SHISA6 TMEM220 ZNF18
Column: cd-24-0772_supplementary_table_s7_suppst7.xlsx-DEL_for_naïve_group-Unnamed_11

Genes (23): APOBEC2 BTBD9 DAAM2 DNAH8 GLO1 GLP1R KCNK16 KCNK17 KCNK5 KIF6 LRFN2 MOCS1 NCR2 NFYA OARD1 SAYSD1 TREM1 TREM2 TREML1 TREML2 TREML4 TSPO2 UNC5CL
Column: cd-24-0772_supplementary_table_s7_suppst7.xlsx-DEL_for_naïve_group-Unnamed_12

Genes (100): ACOT11 AGBL4 ATPAF1 BEND5 BSND BTF3L4 C1orf185 C8A C8B CC2D1B CCDC17 CDCP2 CDKN2C CIMAP2 CMPK1 COA7 CPT2 CYB5R5 CYP4A11 CYP4A22 CYP4B1 CYP4X1 CYP4Z1 CZIB DAB1 DHCR24 DIO1 DMBX1 DMRTA2 DMRTB1 ECHDC2 EFCAB14 ELAVL4 EPS15 FAAH FAF1 FAM151A FOXD2 FOXE3 FYB2 GLIS1 GPBP1L1 GPX7 IFT25 KLHL27 KNCN KTI12 LDLRAD1 LRP8 LRRC41 LRRC42 LURAP1 MAGOH MAST2 MKNK1 MOB3C MROH7 MRPL37 NDC1 NRDC NSUN4 ORC1 OSBPL9 PARS2 PCSK9 PDZK1IP1 PIK3R3 PLPP3 PODN POMGNT1 PRKAA2 PRPF38A RAB3B RAD54L RNF11 SCP2 SHISAL2A SLC1A7 SLC5A9 SPATA6 SSBP3 STIL TAL1 TCEANC2 TEX38 TMEM59 TMEM61 TMEM69 TSPAN1 TTC22 TTC39A TTC4 TUT4 TXNDC12 UQCRH USP24 YIPF1 ZFYVE9 ZYG11A ZYG11B
Column: cd-24-0772_supplementary_table_s7_suppst7.xlsx-DEL_for_naïve_group-Unnamed_13

Genes (14): BBS5 CFAP210 FASTKD1 KLHL23 KLHL41 LRP2 METTL5 MYO3B PHOSPHO2 PHOSPHO2-KLHL23 PPIG SP5 SSB UBR3
Column: cd-24-0772_supplementary_table_s7_suppst7.xlsx-DEL_for_naïve_group-Unnamed_15

Genes (7): BRSK2 DUSP8 MOB2 MUC2 MUC5B MUC6 TOLLIP
Column: cd-24-0772_supplementary_table_s7_suppst7.xlsx-DEL_for_naïve_group-Unnamed_16

Genes (9): DMRT1 DMRT2 DMRT3 KANK1 KCNV2 PUM3 RFX3 SMARCA2 VLDLR
Column: cd-24-0772_supplementary_table_s7_suppst7.xlsx-DEL_for_chemo_only_group-Unnamed_4

Genes (112): ACAA2 ADNP2 ALPK2 ATP8B1 ATP9B BCL2 BOD1L2 C18orf32 C18orf54 C18orf63 CBLN2 CCBE1 CCDC102B CCDC68 CD226 CDH19 CDH20 CDH7 CFAP53 CNDP1 CNDP2 CPLX4 CTDP1 CTIF CXXC1 CYB5A DCC DIPK1C DOK6 DSEL DYM DYNAP ELAC1 ELOA2 FBXO15 FECH GALR1 GRP HDHD2 HMSD HSBP1L1 IER3IP1 KATNAL2 KCNG2 KDSR LIPG LMAN1 MALT1 MAPK4 MBD1 MBD2 MBP MC4R ME2 MEX3C MRO MYO5B NARS1 NEDD4L NETO1 NFATC1 ONECUT2 PARD6G PHLPP1 PIAS2 PIGN PMAIP1 POLI PTGR3 RAB27B RAX RBFA RELCH RNF152 RPL17 RTTN SALL3 SEC11C SERPINB10 SERPINB11 SERPINB12 SERPINB13 SERPINB2 SERPINB3 SERPINB4 SERPINB5 SERPINB7 SERPINB8 SKA1 SLC66A2 SMAD2 SMAD4 SMAD7 SMIM21 SOCS6 ST8SIA3 STARD6 TCF4 TIMM21 TMX3 TNFRSF11A TSHZ1 TXNL1 TXNL4A VPS4B WDR7 ZBTB7C ZCCHC2 ZNF236 ZNF407 ZNF516 ZNF532
Column: cd-24-0772_supplementary_table_s7_suppst7.xlsx-DEL_for_chemo_only_group-Unnamed_5

Genes (12): CELF4 ELP2 FHOD3 KIAA1328 MOCOS PIK3C3 RIT2 RPRD1A SETBP1 SLC39A6 SYT4 TPGS2
Column: cd-24-0772_supplementary_table_s7_suppst7.xlsx-DEL_for_chemo_only_group-Unnamed_6

Genes (10): ADAM29 AGA ASB5 GLRA3 GPM6A NEIL3 SPATA4 SPCS3 VEGFC WDR17
Column: cd-24-0772_supplementary_table_s7_suppst7.xlsx-DEL_for_chemo_only_group-Unnamed_9

Genes (6): CSRNP1 CX3CR1 GORASP1 TTC21A WDR48 XIRP1
Column: cd-24-0772_supplementary_table_s7_suppst7.xlsx-DEL_for_chemo_only_group-Unnamed_10

Genes (196): ADAM28 ADAM7 ADAMDEC1 ADRA1A AGPAT5 ANGPT2 ARHGEF10 ASAH1 ATP6V1B2 BIN3 BLK BMP1 BNIP3L C8orf48 C8orf58 C8orf74 CCAR2 CCDC25 CDCA2 CHMP7 CHRNA2 CLDN23 CLN8 CLU CNOT7 CSGALNACT1 CSMD1 CTSB DCTN6 DEFA1 DEFA1B DEFA3 DEFA4 DEFA5 DEFA6 DEFB1 DEFB103A DEFB103B DEFB104A DEFB104B DEFB105A DEFB105B DEFB106A DEFB106B DEFB107A DEFB107B DEFB109B DEFB130A DEFB134 DEFB135 DEFB136 DEFB4A DEFB4B DLC1 DLGAP2 DMTN DOCK5 DOK2 DPYSL2 DUSP4 EBF2 EGR3 ELP3 ENTPD4 EPHX2 ERI1 ERICH1 ESCO2 EXTL3 FAM167A FAM86B1 FAM86B2 FAM90A10 FAM90A13 FAM90A14 FAM90A18 FAM90A19 FAM90A20 FAM90A5 FAM90A7 FAM90A8 FAM90A9 FBXO16 FBXO25 FDFT1 FGF17 FGF20 FGL1 FHIP2B FZD3 GATA4 GFRA2 GNRH1 GSR GTF2E2 HMBOX1 HR INTS10 INTS9 KBTBD11 KCTD9 KIF13B LEPROTL1 LGI3 LONRF1 LOXL2 LPL LZTS1 MBOAT4 MCPH1 MFHAS1 MICU3 MSR1 MSRA MTMR7 MTMR9 MTUS1 MYOM2 NAT1 NAT2 NEFL NEFM NEIL2 NKX2-6 NKX3-1 NPM2 NRG1 NUDT18 NUGGC OR4F21 PBK PCM1 PDGFRL PDLIM2 PEBP4 PHYHIP PINX1 PIWIL2 PNMA2 PNOC POFUT3 POLR3D PPP1R3B PPP2CB PPP2R2A PPP3CC PRAG1 PRSS55 PSD3 PTK2B PURG R3HCC1 RBPMS REEP4 RHOBTB2 RP1L1 SARAF SCARA3 SCARA5 SDS SFTPC SGCZ SH2D4A SLC18A1 SLC25A37 SLC35G5 SLC39A14 SLC7A2 SORBS3 SOX7 SPAG11A SPAG11B STC1 STMN4 TDRP TEX15 TNFRSF10A TNFRSF10B TNFRSF10C TNFRSF10D TNKS TRIM35 TRMT9B TUSC3 UBXN8 USP17L2 VPS37A WRN XKR5 XKR6 XPO7 ZDHHC2 ZNF395 ZNF596 ZNF705D ZNF705G
Column: cd-24-0772_supplementary_table_s7_suppst7.xlsx-DEL_for_chemo_only_group-Unnamed_11

Genes (34): ANTKMT C1QTNF8 CACNA1H CAPN15 CCDC78 CHTF18 CIAO3 FBXL16 GNG13 HAGHL JMJD8 LMF1 MCRIP2 METRN METTL26 MSLN NHLRC4 PIGQ PRR35 RAB11FIP3 RAB40C RHBDL1 RHOT2 RPUSD1 SOX8 SSTR5 STUB1 TPSAB1 TPSB2 TPSD1 TPSG1 WDR24 WDR90 WFIKKN1
Column: cd-24-0772_supplementary_table_s7_suppst7.xlsx-DEL_for_chemo_only_group-Unnamed_13

Genes (54): ACTL8 AKR7A2 AKR7A3 AKR7L ALDH4A1 ALPL ARHGEF10L CAMK2N1 CAPZB CDA CDC42 CELA3A CELA3B DDOST ECE1 EIF4G3 EMC1 EPHA8 FAM43B HP1BP3 HSPG2 HTR6 IFFO2 IGSF21 KIF17 KLHDC7A LDLRAD2 MICOS10 MICOS10-NBL1 MRTO4 MUL1 NBL1 NBPF3 OTUD3 PAX7 PINK1 PLA2G2A PLA2G2C PLA2G2D PLA2G2E PLA2G2F PLA2G5 RAP1GAP RNF186 SH2D5 SLC66A1 TAS1R2 TMCO4 UBR4 UBXN10 USP48 VWA5B1 WNT4 ZBTB40
Column: cd-24-0772_supplementary_table_s7_suppst7.xlsx-DEL_for_chemo_only_group-Unnamed_14

Genes (106): ACBD7 ADARB2 AKR1C1 AKR1C2 AKR1C3 AKR1C4 AKR1C8 AKR1E2 ANKRD16 ARHGAP21 ARL5B ARMC3 ASB13 ATP5F1C BEND7 BMI1 C10orf67 C1QL3 CACNB2 CALML3 CALML5 CAMK1D CCDC3 CDC123 CDNF CELF2 COMMD3 COMMD3-BMI1 CUBN DCLRE1C DHTKD1 DIP2C DNAJC1 EBLN1 ECHDC3 FAM107B FAM171A1 FBH1 FRMD4A GATA3 GDI2 GTPBP4 HACD1 HSPA14 IDI1 IDI2 IL15RA IL2RA ITGA8 ITIH2 ITIH5 KIAA1217 KIN KLF6 LARP4B MCM10 MEIG1 MINDY3 MLLT10 MRC1 MSRB2 NEBL NET1 NMT2 NSUN6 NUDT5 OLAH OPTN OTUD1 PFKFB3 PFKP PHYH PIP4K2A PITRM1 PLXDC2 PRKCQ PROSER2 PRPF18 PRTFDC1 PTER PTF1A RBM17 RPP38 RSU1 SEC61A2 SEPHS1 SFMBT2 SKIDA1 SLC39A12 SPAG6 ST8SIA6 STAM SUV39H2 TAF3 TASOR2 TMEM236 TRDMT1 TUBAL3 TUBB8 UCMA UCN3 UPF2 USP6NL VIM WDR37 ZMYND11
Column: cd-24-0772_supplementary_table_s7_suppst7.xlsx-DEL_for_chemo_only_group-Unnamed_16

Genes (29): ADAM30 ATP1A1 CD101 CD2 CD58 GDAP2 HAO2 HMGCS2 HSD3B1 HSD3B2 IGSF3 MAB21L3 MAN1A2 NHLH2 NOTCH2 PHGDH PTGFRN REG4 RUMY2 SLC22A15 SPAG17 TBX15 TENT5C TRIM45 TTF2 VTCN1 WARS2 WDR3 ZNF697
Column: cd-24-0772_supplementary_table_s7_suppst7.xlsx-DEL_for_chemo_only_group-Unnamed_17

Genes (18): ADORA2B ARHGAP44 CDRT15 CDRT4 COX10 ELAC2 FBXW10B HS3ST3A1 HS3ST3B1 MAP2K4 MYOCD PMP22 TBC1D26 TEKT3 TRIM16 TVP23C TVP23C-CDRT4 ZNF286A
Column: cd-24-0772_supplementary_table_s7_suppst7.xlsx-DEL_for_chemo_only_group-Unnamed_18

Genes (15): ALDH1B1 DCAF10 EXOSC3 FBXO10 FRMPD1 GRHPR IGFBPL1 PAX5 POLR1E SHB SLC25A51 TOMM5 TRMT10B ZBTB5 ZCCHC7
Column: cd-24-0772_supplementary_table_s7_suppst7.xlsx-DEL_for_chemo_only_group-Unnamed_20

Genes (26): ABHD12 ACSS1 APMAP CD93 CST1 CST11 CST2 CST3 CST4 CST5 CST7 CST8 CST9 CST9L CSTL1 ENTPD6 FOXA2 GGTLC1 GZF1 NAPB NXT1 PYGB SSTR4 SYNDIG1 THBD VSX1
Column: cd-24-0772_supplementary_table_s7_suppst7.xlsx-DEL_for_chemo_only_group-Unnamed_21

Genes (21): AGTPBP1 C9orf153 CDK20 CKS2 CTSL DAPK1 GAS1 GOLM1 ISCA1 NAA35 NTRK2 NXNL2 RMI1 S1PR3 SHC3 SLC28A3 SPATA31C1 SPATA31C2 SPATA31E1 SPIN1 TUT7
Column: cd-24-0772_supplementary_table_s7_suppst7.xlsx-DEL_for_chemo_only_group-Unnamed_22

Genes (9): ANKRD18B AQP3 AQP7 B4GALT1 BAG1 CHMP5 NFX1 NOL6 SPINK4
Column: cd-24-0772_supplementary_table_s7_suppst7.xlsx-DEL_for_chemo_only_group-Unnamed_24

Genes (11): C1orf74 CAMK1G CD34 G0S2 HSD11B1 IRF6 LAMB3 PLXNA2 SYT14 TRAF3IP3 UTP25
Column: cd-24-0772_supplementary_table_s7_suppst7.xlsx-DEL_for_chemo_only_group-Unnamed_25

Genes (55): ACR ADM2 ALG12 ARSA ATXN10 BRD1 CDPF1 CELSR1 CERK CHKB CIMAP1B CPT1B CRELD2 DENND6B FBLN1 GRAMD4 GTSE1 HDAC10 IL17REL KIAA0930 KLHDC7B LMF2 MAPK11 MAPK12 MAPK8IP2 MIOX MLC1 MOV10L1 NCAPH2 NUP50 PANX2 PIM3 PKDREJ PLXNB2 PPARA PPP6R2 RABL2B RIBC2 SBF1 SCO2 SELENOO SHANK3 SIRAL2 SMC1B SYCE3 TAFA5 TBC1D22A TRABD TRMU TTC38 TUBGCP6 TYMP UPK3A WNT7B ZBED4
Column: cd-24-0772_supplementary_table_s7_suppst7.xlsx-DEL_for_chemo_only_group-Unnamed_28

Genes (170): ABHD14A ABHD14A-ACY1 ABHD14B ABHD6 ACOX2 ACTR8 ACY1 ADAMTS9 ALAS1 AMIGO3 APEH APPL1 ARF4 ARHGEF3 ARL6IP5 ASB14 ATXN7 BAP1 BSN C3orf18 C3orf49 CACNA1D CACNA2D2 CACNA2D3 CADM2 CADPS CAMKV CCDC66 CDHR4 CEP15 CFAP20DC CHDH CISH CNTN3 CYB561D2 DAG1 DCAF1 DCP1A DENND6A DNAH1 DNAH12 DNASE1L3 DOCK3 DUSP7 EBLN2 EIF4E3 EOGT ERC2 FAM107A FAM3D FEZF2 FHIT FLNB FOXP1 FRG2C FRMD4B GBE1 GLT8D1 GLYCTK GMPPB GNAI2 GNAT1 GNL3 GPR27 GPR62 GRM2 GXYLT2 HEMK1 HESX1 HYAL1 HYAL2 HYAL3 IFRD2 IL17RB IL17RD INKA1 IP6K1 IQCF1 IQCF2 IQCF3 IQCF5 IQCF6 ITIH1 ITIH3 ITIH4 KBTBD8 KCTD6 LMOD3 LRIG1 LRTM1 LSMEM2 MAGI1 MANF MAPKAPK3 MITF MON1A MST1 MST1R MUSTN1 NEK4 NISCH NPRL2 NT5DC2 PARP3 PBRM1 PCBP4 PDE12 PDHB PDZRN3 PHF7 POC1A PPM1M PPP4R2 PRICKLE2 PRKCD PROK2 PSMD6 PTPRG PXK RAD54L2 RASSF1 RBM15B RBM5 RBM6 RFT1 RNF123 ROBO1 ROBO2 RPL29 RPP14 RRP9 RYBP SELENOK SEMA3B SEMA3F SEMA3G SFMBT1 SHQ1 SLC25A26 SLC38A3 SLMAP SNTN SPATA12 SPCS1 STAB1 STIMATE STIMATE-MUSTN1 SUCLG2 SYNPR TAFA1 TAFA4 TASOR TEX264 THOC7 TKT TLR9 TMEM115 TMF1 TNNC1 TRAIP TUSC2 TWF2 UBA3 UBA7 UQCC5 VGLL3 WDR82 WNT5A ZMYND10 ZNF717
Column: cd-24-0772_supplementary_table_s7_suppst7.xlsx-DEL_for_chemo_only_group-Unnamed_29

Genes (71): ACSS3 ALX1 ATP2B1 ATXN7L3B BBS10 BTG1 CAPS2 CCDC59 CCER1 CEP290 CEP83 CRADD CSRP2 DCN DUSP6 E2F7 EEA1 EPYC FAABTP GALNT4 GLIPR1 GLIPR1L1 GLIPR1L2 KCNC2 KERA KITLG KRR1 LGR5 LIN7A LRRIQ1 LUM METTL25 MGAT4C MRPL42 MYF5 MYF6 NAP1L1 NAV3 NTS NUDT4 NUDT4B OSBPL8 OTOGL PAWR PHLDA1 PLEKHG7 PLXNC1 POC1B POC1B-GALNT4 PPFIA2 PPP1R12A PTPRQ PTPRR RAB21 RASSF9 RLIG1 SLC6A15 SOCS2 SYT1 TBC1D15 THAP2 TMTC2 TMTC3 TPH2 TRHDE TSPAN19 TSPAN8 UBE2N ZC3H11D ZDHHC17 ZFC3H1
Column: cd-24-0772_supplementary_table_s7_suppst7.xlsx-DEL_for_chemo_only_group-Unnamed_30

Genes (97): ADCK5 ADGRB1 AGO2 ARC ARHGAP39 BOP1 C8orf33 C8orf82 CATSPERQ CCDC166 CHRAC1 COL22A1 COMMD5 CPSF1 CYC1 CYP11B1 CYP11B2 DENND3 DGAT1 EEF1D EPPK1 EXOSC4 FAM135B FBXL6 FOXH1 GFUS GLI4 GML GPAA1 GPIHBP1 GPR20 GPT GRINA GSDMD HGH1 HSF1 JRK KCNK9 KIFC2 LRRC14 LRRC24 LY6D LY6E LY6H LY6K LYNX1 LYPD2 MAF1 MAFA MAPK15 MROH1 MROH6 NAPRT NRBP2 OPLAH PARP10 PLEC PPP1R16A PSCA PTK2 PTP4A3 PUF60 PYCR3 RECQL4 RHPN1 RPL8 SACK1H SCRIB SCRT1 SCX SHARPIN SLC33A2 SLC39A4 SLC45A4 SLC52A2 SLURP1 SPATC1 THEM6 TIGD5 TONSL TOP1MT TRAPPC9 TSNARE1 VPS28 WDR97 ZC3H3 ZFP41 ZFTRAF1 ZNF16 ZNF250 ZNF251 ZNF34 ZNF517 ZNF623 ZNF696 ZNF7 ZNF707
Column: cd-24-0772_supplementary_table_s7_suppst7.xlsx-DEL_for_chemo_only_group-Unnamed_31

Genes (22): AKAIN1 ANKRD12 APCDD1 ARHGAP28 EPB41L3 L3MBTL4 LAMA1 LRRC30 MTCL1 NAPG NDUFV2 PIEZO2 PPP4R1 PTPRM RAB12 RAB31 RALBP1 TMEM200C TWSG1 TXNDC2 VAPA ZBTB14
Column: cd-24-0772_supplementary_table_s7_suppst7.xlsx-DEL_for_chemo_only_group-Unnamed_32

Genes (267): AASS ABCB8 ABCF2 ACTR3B ACTR3C ADCK2 AGAP3 AGBL3 AGK AHCYL2 AKR1B1 AKR1B10 AKR1B15 AKR1D1 ANKRD7 ARF5 ARHGEF35 ARHGEF5 ASB10 ASB15 ASIC3 ASZ1 ATG9B ATP6V0A4 ATP6V0E2 ATP6V1F BPGM BRAF C7orf33 CADPS2 CALD1 CALU CAPZA2 CASP2 CAV1 CAV2 CCDC136 CDK5 CEP41 CFTR CHCHD3 CHPF2 CHRM2 CLCN1 CLEC2L CLEC5A CNOT4 CNPY1 CNTNAP2 COPG2 CPA1 CPA2 CPA4 CPA5 CPED1 CREB3L2 CRYGN CTAGE15 CTAGE4 CTAGE6 CTTNBP2 CUL1 CYREN DENND11 DENND2A DGKI DNAJB6 DPP6 DYNC2I1 EN2 EPHA1 EPHB6 ESYT2 EXOC4 EZH2 FAM131B FAM180A FAM3C FASTK FEZF1 FLNC FMC1 FOXP2 FSCN3 GALNT11 GALNTL5 GARIN1A GARIN1B GBX1 GCC1 GIMAP1 GIMAP1-GIMAP5 GIMAP2 GIMAP4 GIMAP5 GIMAP6 GIMAP7 GIMAP8 GPR37 GRM8 GSTK1 HILPDA HIPK2 HTR5A HYAL4 IFT56 IMPDH1 ING3 INSIG1 IQUB IRF5 KCND2 KCNH2 KCP KDM7A KEL KIAA1549 KLF14 KLHDC10 KLRG2 KMT2C KRABD3 LEP LMBR1 LMOD2 LOC728743 LRGUK LRRC4 LRRC61 LUC7L2 MDFIC MEST MET METTL2B MGAM MKLN1 MKRN1 MNX1 MRPS33 MTPN NAA38 NCAPG2 NDUFA5 NDUFB2 NOBOX NOM1 NOS3 NRF1 NUB1 NUP205 OPN1SW OR2A1 OR2A12 OR2A14 OR2A2 OR2A25 OR2A42 OR2A5 OR2A7 OR2F1 OR2F2 OR6B1 OR6V1 OR9A2 OR9A4 PARP12 PAX4 PAXIP1 PDIA4 PIP PLXNA4 PODXL POT1 PPP1R3A PRKAG2 PRRT4 PRSS1 PRSS2 PRSS37 PRSS58 PTN PTPRN2 PTPRZ1 RAB19 RARRES2 RBM28 RBM33 REPIN1 RHEB RNF133 RNF148 RNF32 SHH SLC13A1 SLC13A4 SLC35B4 SLC37A3 SLC4A2 SMARCD3 SMO SND1 SOFU1 SPAM1 SSBP1 SSMEM1 ST7 STMP1 STRA8 STRIP2 SVOPL TAS2R16 TAS2R3 TAS2R38 TAS2R39 TAS2R4 TAS2R40 TAS2R41 TAS2R5 TAS2R60 TBXAS1 TCAF1 TCAF2 TES TFEC TMEM139 TMEM140 TMEM176A TMEM176B TMEM209 TMEM213 TMEM229A TMUB1 TNPO3 TPK1 TRIM24 TRPV5 TRPV6 TSGA13 TSPAN12 TSPAN33 UBE2H UBE3C UBN2 VIPR2 WASL WDR86 WDR91 WEE2 WNT16 WNT2 XRCC2 ZC3HAV1 ZC3HAV1L ZC3HC1 ZNF212 ZNF282 ZNF398 ZNF425 ZNF467 ZNF746 ZNF775 ZNF777 ZNF783 ZNF786 ZNF800 ZNF862 ZYX
Column: cd-24-0772_supplementary_table_s7_suppst7.xlsx-DEL_for_chemo_only_group-Unnamed_33

Genes (230): A2M A2ML1 ABCC9 ACRBP ACSM4 ADIPOR2 AEBP2 AICDA AKAP3 ANO2 APOBEC1 APOLD1 ARHGDIB ART4 ATF7IP ATN1 B4GALNT3 BCL2L14 BORCS5 C12orf57 C12orf60 C1R C1RL C1S C2CD5 C3AR1 CACNA1C CACNA2D4 CAPZA3 CCDC77 CCND2 CD163 CD163L1 CD27 CD4 CD69 CD9 CDCA3 CDKN1B CHD4 CLEC12A CLEC12B CLEC1A CLEC1B CLEC2A CLEC2B CLEC2D CLEC4A CLEC4C CLEC4D CLEC4E CLEC6A CLEC7A CLEC9A CLECL1 CLSTN3 CMAS COPS7A CRACR2A CREBL2 DCP1B DDX47 DERA DPPA3 DUSP16 DYRK4 EMG1 EMP1 ENO2 EPS8 ERC1 ERP27 ETNK1 ETV6 FAM234B FAM90A1 FBXL14 FERRY3 FGF23 FGF6 FKBP4 FOXJ2 FOXM1 GABARAPL1 GALNT8 GAPDH GDF3 GNB3 GOLT1B GPR162 GPR19 GPRC5A GPRC5D GRIN2B GSG1 GUCY2C GYS2 H2AJ H4C16 HEBP1 IAPP IFFO1 ING4 IQSEC3 ITFG2 KCNA1 KCNA5 KCNA6 KCNJ8 KDM5A KLRB1 KLRC1 KLRC2 KLRC3 KLRC4 KLRC4-KLRK1 KLRD1 KLRF1 KLRF2 KLRG1 KLRK1 LAG3 LDHB LMO3 LPAR5 LPCAT3 LRP6 LRRC23 LRTM2 LTBR M6PR MAGOHB MANSC1 MFAP5 MGP MGST1 MLF2 MRPL51 NANOG NANOGNB NCAPD2 NDUFA9 NECAP1 NINJ2 NOP2 NRIP2 NTF3 OLR1 P3H3 PARP11 PDE3A PDE6H PEX5 PHB2 PHC1 PIANP PIK3C2G PLBD1 PLCZ1 PLEKHA5 PLEKHG6 PRB1 PRB2 PRB3 PRB4 PRH1 PRH2 PRMT8 PRR4 PTMS PTPN6 PTPRO PYROXD1 PZP RAD51AP1 RAD52 RBP5 RECQL RERG RERGL RHNO1 RIMKLB SCNN1A SLC15A5 SLC2A14 SLC2A3 SLC6A12 SLC6A13 SLCO1A2 SLCO1B1 SLCO1B3 SLCO1C1 SMCO3 SOX5 SPSB2 SPX ST8SIA1 STRAP STYK1 TAPBPL TAS2R10 TAS2R13 TAS2R14 TAS2R19 TAS2R20 TAS2R30 TAS2R31 TAS2R42 TAS2R43 TAS2R46 TAS2R50 TAS2R7 TAS2R8 TAS2R9 TEAD4 TIGAR TMEM52B TNFRSF1A TPI1 TSPAN9 TULP3 USP5 VAMP1 VWF WBP11 WNK1 WNT5B YBX3 ZNF384 ZNF705A
Column: cd-24-0772_supplementary_table_s7_suppst7.xlsx-DEL_for_chemo_only_group-Unnamed_35

Genes (37): AKAP1 ANKFN1 C17orf67 CA10 COIL COX11 CUEDC1 DGKE DYNLL2 EPX HLF HSF5 KIF2B LPO MKS1 MMD MPO MRPS23 MSI2 MTMR4 NOG OR4D1 OR4D2 PCTP RAD51C RNF43 SCPEP1 SEPTIN4 SRSF1 STXBP4 SUPT4H1 TEX14 TMEM100 TOM1L1 TRIM25 TSPOAP1 VEZF1
Column: cd-24-0772_supplementary_table_s7_suppst7.xlsx-DEL_for_chemo_only_group-Unnamed_36

Genes (17): PCDHA1 PCDHA10 PCDHA11 PCDHA12 PCDHA13 PCDHA2 PCDHA3 PCDHA4 PCDHA5 PCDHA6 PCDHA7 PCDHA8 PCDHA9 PCDHAC1 PCDHAC2 PCDHB1 PCDHB2
Column: cd-24-0772_supplementary_table_s7_suppst7.xlsx-DEL_for_chemo_radiation_group-Unnamed_1

Genes (52): ACER2 ADAMTSL1 BNC2 CCDC171 CDKN2A CDKN2B CER1 CNTLN DENND4C DMAC1 DMRTA1 ELAVL2 FOCAD FREM1 HACD4 HAUS6 IFNA1 IFNA10 IFNA13 IFNA14 IFNA16 IFNA17 IFNA2 IFNA21 IFNA4 IFNA5 IFNA6 IFNA7 IFNA8 IFNB1 IFNE IFNW1 KDM4C KLHL9 LURAP1L MLLT3 MPDZ MTAP NFIB PLIN2 PSIP1 PTPRD RPS6 RRAGA SAXO1 SH3GL2 SLC24A2 SNAPC3 TTC39B TUSC1 TYRP1 ZDHHC21
Column: cd-24-0772_supplementary_table_s7_suppst7.xlsx-DEL_for_chemo_radiation_group-Unnamed_21

Genes (21): ACTR3B CNPY1 DNAJB6 DPP6 DYNC2I1 EN2 ESYT2 HTR5A INSIG1 LMBR1 MNX1 NCAPG2 NOM1 PAXIP1 PTPRN2 RBM33 RNF32 SHH UBE3C VIPR2 XRCC2
Column: cd-24-0772_supplementary_table_s7_suppst7.xlsx-DEL_for_chemo_radiation_group-Unnamed_26

Genes (20): ADPRM ARHGAP44 DHRS7C DNAH9 GAS7 GLP2R MAP2K4 MYH1 MYH13 MYH2 MYH3 MYH4 MYH8 MYOCD PIRT RCVRN SCO1 SHISA6 TMEM220 ZNF18
Column: cd-24-0772_supplementary_table_s7_suppst7.xlsx-DEL_for_chemo_radiation_group-Unnamed_28

Genes (102): ACAA2 ADNP2 ALPK2 ATP8B1 ATP9B BCL2 BOD1L2 C18orf32 C18orf54 C18orf63 CBLN2 CCBE1 CCDC102B CCDC68 CD226 CDH19 CDH20 CDH7 CFAP53 CNDP1 CNDP2 CPLX4 CTDP1 CXXC1 CYB5A DCC DIPK1C DOK6 DSEL DYM DYNAP ELAC1 FBXO15 FECH GALR1 GRP HMSD HSBP1L1 KCNG2 KDSR LIPG LMAN1 MALT1 MAPK4 MBD1 MBD2 MBP MC4R ME2 MEX3C MRO MYO5B NARS1 NEDD4L NETO1 NFATC1 ONECUT2 PHLPP1 PIGN PMAIP1 POLI PTGR3 RAB27B RAX RBFA RELCH RNF152 RPL17 RTTN SALL3 SEC11C SERPINB10 SERPINB11 SERPINB12 SERPINB13 SERPINB2 SERPINB3 SERPINB4 SERPINB5 SERPINB7 SERPINB8 SKA1 SLC66A2 SMAD4 SMIM21 SOCS6 ST8SIA3 STARD6 TCF4 TIMM21 TMX3 TNFRSF11A TSHZ1 TXNL1 TXNL4A VPS4B WDR7 ZCCHC2 ZNF236 ZNF407 ZNF516 ZNF532
Column: cd-24-0772_supplementary_table_s7_suppst7.xlsx-DEL_for_chemo_radiation_group-Unnamed_29

Genes (29): AKAP12 ARID1B CCDC170 CLDN20 CNKSR3 DCPH1 ESR1 FBXO5 IPCEF1 IYD MTHFD1L MTRF1L MYCT1 NOX3 OPRM1 PLEKHG1 PPP1R14C RGS17 RMND1 SCAF8 SNX9 SYNE1 SYNJ2 TFB1M TIAM2 TMEM242 VIP ZBTB2 ZDHHC14
Column: cd-24-0772_supplementary_table_s7_suppst7.xlsx-DEL_for_chemo_radiation_group-Unnamed_42

Genes (9): GGTLC2 GNAZ IGLL5 PRAME RSPH14 TOP3B VPREB1 ZNF280A ZNF280B
Column: cd-24-0772_supplementary_table_s7_suppst7.xlsx-DEL_for_chemo_radiation_group-Unnamed_44

Genes (175): ABCA3 ADCY9 ALG1 AMDHD2 ANKS3 ANTKMT ARHGDIG ATP6V0C AXIN1 BAIAP3 BICDL2 BRICD5 C16orf89 C16orf90 C16orf96 C1QTNF8 CACNA1H CAPN15 CASKIN1 CCDC154 CCDC78 CCNF CDIP1 CEMP1 CHTF18 CIAO3 CLCN7 CLDN6 CLDN9 CORO7 CORO7-PAM16 CRAMP1 CREBBP DECR2 DNAAF8 DNAJA3 DNASE1 DNASE1L2 E4F1 ECI1 EEF2KMT ELOB EME2 FAHD1 FAM234A FBXL16 FLYWCH1 FLYWCH2 GFER GLIS2 GLYR1 GNG13 GNPTG GREP1 HAGH HAGHL HCFC1R1 HMOX2 HS3ST6 IFT140 IFT38 IGFALS IL32 JMJD8 KCTD5 KREMEN2 LMF1 LUC7L MAPK8IP3 MCRIP2 MEFV MEIOB METRN METTL26 MGRN1 MLST8 MMP25 MRPL28 MRPS34 MSLN MSRB1 NAA60 NAGPA NDUFB10 NHERF2 NHLRC4 NLRC3 NME3 NME4 NMRAL1 NOXO1 NPW NTHL1 NTN3 NUBP2 NUDT16L1 OR1F1 OR2C1 PAM16 PAQR4 PDIA2 PDPK1 PGAP6 PGP PIGQ PKD1 PKMYT1 PPL PRR35 PRSS21 PRSS22 PRSS27 PRSS33 PRSS41 PTX4 RAB11FIP3 RAB26 RAB40C RBFOX1 RGS11 RHBDL1 RHOT2 RNF151 RNPS1 ROGDI RPL3L RPS2 RPUSD1 SEC14L5 SLX4 SOX8 SPSB3 SRL SRRM2 SSTR5 STUB1 SYNGR3 TBC1D24 TBL3 TEDC2 TELO2 TFAP4 THOC6 TIGD7 TMEM204 TNFRSF12A TPSAB1 TPSB2 TPSD1 TPSG1 TRAF7 TRAP1 TSC2 TSR3 UBALD1 UBE2I UBN1 UNKL UQCC4 VASN WDR24 WDR90 WFIKKN1 ZG16B ZNF174 ZNF200 ZNF205 ZNF213 ZNF263 ZNF500 ZNF597 ZNF598 ZNF75A ZSCAN10 ZSCAN32
Column: cd-24-0772_supplementary_table_s7_suppst7.xlsx-DEL_for_chemo_radiation_group-Unnamed_49

Genes (254): ACOT12 ACTBL2 ADAMTS6 ADGRV1 AGGF1 ANKRA2 ANKRD31 ANKRD34B ANKRD55 AP3B1 AP3S1 APC ARB2A ARHGEF28 ARL15 ARRDC3 ARSB ARSK ATG10 ATG12 BDP1 BHMT BHMT2 BTF3 CAMK4 CARTPT CAST CCDC112 CCDC125 CCNB1 CCNH CCNO CD180 CDC20B CDK7 CDO1 CENPH CENPK CEP120 CERT1 CETN3 CHD1 CKMT2 CMYA5 COMMD10 COX7C CRHBP CSNK1G3 CWC27 DCP2 DDX4 DEPDC1B DHFR DHX29 DIMT1 DMGDH DMXL1 DTWD2 EDIL3 EFNA5 ELL2 ELOVL7 EMB ENC1 EPB41L4A ERAP1 ERAP2 ERBIN ERCC8 ESM1 F2R F2RL1 F2RL2 FAM151B FAM169A FAM170A FAM174A FAM81B FBXL17 FCHO2 FEM1C FER FGF10 FOXD1 FST FTMT GAPT GCNT4 GFM2 GIN1 GLRX GPBP1 GPR150 GPX8 GTF2H2 GTF2H2C GTF2H2C_2 GZMA GZMK HAPLN1 HCN1 HEXB HMGCR HOMER1 HSD17B4 HSPB3 HTR1A IL31RA IL6ST IPO11 IQGAP2 ISL1 ITGA1 ITGA2 JMY KCNN2 KGD4 KIAA0825 KIF2A LHFPL2 LIX1 LNPEP LOX LRRC70 LVRN LYSMD3 MACIR MAN2A1 MAP1B MAP3K1 MARVELD2 MAST4 MBLAC2 MCC MCCC2 MCIDAS MCTP1 MEF2C MIER3 MOCS2 MRPS27 MRPS30 MSH3 MTREX MTX3 NAIP NDUFAF2 NDUFS4 NLN NNT NR2F1 NREP NSA2 NUDT12 OCLN OTP PAM PARP8 PCSK1 PDE4D PDE8B PELO PGGT1B PIK3R1 PJA2 PLK2 PLPP1 POC5 POLK POLR3G POU5F2 PPIC PPIP5K2 PPWD1 PRDM6 PRR16 PTCD2 RAB3C RAD17 RASA1 RASGRF2 REEP5 RFESD RGMB RGS7BP RHOBTB3 RIOK2 RNF180 RPS23 S100Z SCAMP1 SEMA6A SERF1A SERF1B SERINC5 SETD9 SGTB SHISAL2B SKIC3 SLC25A46 SLC30A5 SLC38A9 SLCO4C1 SLCO6A1 SLF1 SMIM15 SMN1 SMN2 SNCAIP SNX18 SNX2 SNX24 SPATA9 SPZ1 SREK1 SREK1IP1 SRFBP1 SRP19 SSBP2 ST8SIA4 STARD4 SV2C TAF9 TBCA TENT2 THBS4 TICAM2 TMED7 TMED7-TICAM2 TMEM161B TMEM167A TMEM171 TMEM174 TMEM232 TNFAIP8 TNPO1 TRAPPC13 TRIM23 TRIM36 TSLP TSSK1B UTP15 VCAN WDR36 WDR41 XRCC4 YTHDC2 ZBED3 ZCCHC9 ZFYVE16 ZNF366 ZNF474 ZNF608 ZSWIM6
Column: cd-24-0772_supplementary_table_s7_suppst7.xlsx-DEL_for_chemo_radiation_group-Unnamed_51

Paper: PMC13223546 (part 2 of 2)
